Paper: PMC11439862
Gene lists read by software from the paper's tables and supplementary files (Rummagene). Names were converted to human gene symbols, whatever the organism studied; row order is not kept.

Column: 12672_2024_1389_MOESM3_ESM.csv--ligand
Genes (19): ANXA1 AREG EREG GAS6 GDF15 GRN GZMA HBEGF IFNG LGALS9 MDK MIF NAMPT PROS1 RETN SCGB3A2 SEMA3C TGFB1 TNFSF12

Column: 12672_2024_1389_MOESM3_ESM.csv--receptor
Genes (20): AXL CAP1 CD44 EGFR F2R F2RL1 FPR1 HAVCR2 INSR LRP1 MARCO NUCLEOLIN PARD3 PTPRC SDC1 SDC2 SDC4 SORT1 TGFBR2 TNFRSF12A

Column: 12672_2024_1389_MOESM4_ESM.csv--ligand
Genes (16): ANXA1 AREG C3 EREG GDF15 GRN HBEGF IFNG LGALS9 MDK MIF NAMPT PROS1 PTN RETN SPP1

Column: 12672_2024_1389_MOESM4_ESM.csv--receptor
Genes (14): AXL CAP1 CD44 EGFR FPR1 HAVCR2 INSR NUCLEOLIN PTPRC PTPRZ1 SDC1 SDC4 SORT1 TGFBR2

Column: 12672_2024_1389_MOESM6_ESM.xls-Sheet1-id
Genes (5): CDC25C F12 NLRP7 PFKP SIGLEC6
